Gene lists read by software from the paper's tables and supplementary files (Rummagene). Names were converted to human gene symbols, whatever the organism studied; row order is not kept.

Genes (8): DIXDC1 IL17RB NOLC1 PRH2 QDPR SLC25A22 SPATA7 ZFAND4
Column: main.nxml--Candidates
Caption: any significant difference in TAK diagnostic potential between the TAK active and stable groups (**Table 3**)  Association between eight biomarkers and TAK activityPositive numberSPATA7QDPRSLC25A22PRH2DIDXDC1IL17RBZFAND4NOLC1

Genes (7): IL17RB NOLC1 PRH2 QDPR SLC25A22 SPATA7 ZFAND4
Column: main.nxml--Protein

Genes (40): ACSL4 AGGF1 ARHGAP17 CIDEA CLPTM1 CNST EIF3H ERMN ESR2 GBE1 GDE1 HBEGF HNRNPC HSF2 HSPBAP1 IL17RB LOXL3 MAPK1IP1L MCM3 NAP1L1 NME7 NOL3 NOLC1 PAF1 PAXBP1 PFKFB1 PGPEP1 PLAAT3 PRH2 QDPR SLC25A22 SLC27A3 SPANXN2 SPATA7 SPDYC SPRR1A TRIM36 UBA1 USF2 ZFAND4
Column: mmc1.docx-0-Protein
Caption: SupplementalTable S1 and Figures S1 to S3

Paper: PMC7995655
